Gene lists read by software from the paper's tables and supplementary files (Rummagene). Names were converted to human gene symbols, whatever the organism studied; row order is not kept.

Genes (5): AKT1, BAX, BCL2, GAPDH, MAP1LC3A
Column: 41598_2026_Article_35382.nxml-Table_3-Name

Paper: PMC12881510
